Paper: PMC8081720
Gene lists read by software from the paper's tables and supplementary files (Rummagene). Names were converted to human gene symbols, whatever the organism studied; row order is not kept.

Column: fgene-12-609657.nxml--Target_gene
Caption: we found that over half of them (12/23, 52.2%) overlapped with known RNA-binding proteins (**Table 4**)  Functional annotations of significant SMR-associated sQTL SNPsAKT3C2orf80SEC61GTMEM25DDX6PHLDB1ETFALMF1RP11-161M6.2HEATR3RTEL1- TNFRSF6BTNFRSF6BLIME1C22orf23
Genes (12): AKT3, C22orf23, C2orf80, DDX6, ETFA, HEATR3, LIME1, LMF1, PHLDB1, SEC61G, TMEM25, TNFRSF6B
